Gene lists read by software from the paper's tables and supplementary files (Rummagene). Names were converted to human gene symbols, whatever the organism studied; row order is not kept.

Genes (15): YAP1, EEF1D, PGM1, LDHA, VDAC1, MYH4, SYNPO, BANF1, BAG3, MYG1, TNIP2, PURB, XIRP2, ACTN3, TNNI2
Column: 11357_2022_679_MOESM1_ESM.docx-0-Protein
Caption: the nearest cysteine residue to identify possible interactions between S-glutathionylation and phosphorylation (Supplemental Table **1**)  Supplementary file1 (DOCX 32.9 KB)

Paper: PMC9768078
